Paper: PMC4932667
Gene lists read by software from the paper's tables and supplementary files (Rummagene). Names were converted to human gene symbols, whatever the organism studied; row order is not kept.

Column: 12885_2016_Article_2470.nxml--Unnamed_0
Caption: may explain the phenotypic changes described above, we carried out a transcriptional profiling of MDA-MB-**2**  Suppressed genes in miR-944 transfected cells with roles in cell migration and invasionNEK2ADAM28PAK1FGFR2RAC1ANXA7NCOA4MMP14PLCB2PRKCASIAH1PTP4A1DEKNOTCH2TRIM32
Genes (15): PRKCA, PAK1, NCOA4, TRIM32, NEK2, DEK, ANXA7, RAC1, ADAM28, PTP4A1, NOTCH2, SIAH1, FGFR2, MMP14, PLCB2
